Paper: PMC3171415
Gene lists read by software from the paper's tables and supplementary files (Rummagene). Names were converted to human gene symbols, whatever the organism studied; row order is not kept.

Column: pone.0024380.s001.docx-0-Loci
Caption: the more recently discovered SNPs. The list of alleles and weights are presented in **Supplemental Table 1**  Genotype frequencies and association with seropositive RA in for 39 RA risk alleles. (DOCX)  Click here for additional data file
Genes (25): AFF3 CCL21 CCR6 CD2 CD28 CD40 CDK6 CTLA4 FCGR2A IL2RA IRF5 KIF5A PADI4 PRDM1 PRKCQ PTPN22 PTPRC PXK RAG1 RBPJ SPRED2 STAT4 TAGAP TNFAIP3 TNFRSF14
